Paper: PMC6156430
Gene lists read by software from the paper's tables and supplementary files (Rummagene). Names were converted to human gene symbols, whatever the organism studied; row order is not kept.

Column: JCMM-22-4558.nxml--DUBs
Caption: polyubiquitin chain synthesis. For example, CYLD is a DUB, which specifically cleaves K63 polyubiquitin chains.**2**  DUBs ligases play important role in NF‐κB activation and cardiac hypertrophyCYLDA20USP15USP18USP14
Genes (5): USP18, CYLD, USP14, USP15, TNFAIP3
